Gene lists read by software from the paper's tables and supplementary files (Rummagene). Names were converted to human gene symbols, whatever the organism studied; row order is not kept.

Genes (7): CD274 LILRB1 LILRB2 LILRB3 LILRB4 LILRB5 PDCD1LG2
Column: jci-135-183761-s021.xlsx-Figure_4D-Figure_4D

Genes (8): LCK MATN1 MPP1 MPP2 MPP3 MPP4 NT5C2 PALS1
Column: jci-135-183761-s021.xlsx-Figure_S9A-B-Figure_S9A

Paper: PMC12520683
